Paper: PMC11792338
Source: Rummagene, which extracts columns of genes from supplementary tables. Genes are given as human symbols even where the study used another organism, and not in the table's order.

Column: 13287_2025_4183_MOESM3_ESM.pdf-0-Antibody
Genes (8): CD34, MCAM, PTPRC, PECAM1, CD19, SUSD2, NT5E, S100A4

Column: 13287_2025_4183_MOESM3_ESM.pdf-9-JKAMP
Genes (15): PHF1, MOB2, RAP1A, SLC25A12, STRADB, TESK1, PSMA3, SIRT2, HOXB3, KCTD6, CEP95, GOLGA1, ZFYVE28, ZFP2, LRCH1

Column: 13287_2025_4183_MOESM3_ESM.pdf-17-SYTL4
Genes (15): COL22A1, LRRC39, QTRT1, MICAL1, COL5A3, TCEAL1, CPEB1, FHIP1B, TTC8, SERPINF1, KIT, FAM193B, CELF6, CTSF, SERPINI1

Column: 13287_2025_4183_MOESM3_ESM.pdf-35-RYR3
Genes (30): SERTM2, GATA5, PLK5, NEURL1, CHI3L1, INMT, PRUNE2, CHRDL1, CNN1, LIMS2, HIF3A, CCL21, KLHL38, RSPO3, C4BPA, KCNB1, LDB3, KCNQ4, PTGFR, PCP4L1, PDLIM3, RAB3C, HMCN2, LGI4, SLC8A2, SLC24A2, LCN10, KCTD19, KRT222, GREM1
